Paper: PMC10335677 (part 1 of 2)
Source: Rummagene, which extracts columns of genes from supplementary tables. Genes are given as human symbols even where the study used another organism, and not in the table's order.

Column: pbio.3002161.s012.xlsx-MLL_siRNA-Unnamed_1
Caption: Constitutive Centromere Associated Network (CCAN) proteins, Mis18 complex, and others implicated in CENP-A recruitment (**S4 Table**)  Analysis of important genes involved in CENPA deposition.Selected genes involved in CENPA deposition were analyzed upon MLL and SETD1A knockdown and results were compared to data obtained by RNA-Seq analysis shown in S1 Table. Raw data points along with adjusted p values represent qRT PCR validation of same genes.(XLSX)  Click here for additional data file
Genes (17): APOL4, ATR, AURKB, CD180, CENPI, CENPL, CENPN, CENPO, CENPT, KDM5A, MEIS1, MIS18A, MIS18BP1, MYL4, SSRP1, TP53BP1, ZFAT

Column: pbio.3002161.s012.xlsx-SETD1A_siRNA-Unnamed_1
Genes (17): ATR, AURKB, CENPH, CENPI, CENPL, CENPN, CENPO, CENPT, KDM5A, MIS18A, MIS18BP1, OIP5, PRIM1, RPA3, SSRP1, TP53BP1, ZFAT

Column: pbio.3002161.s011.xls-MLL-KD_DEGs-Transcription_by_RNA_pol_II; pbio.3002161.s011.xls-MLL-KD_DEGs-Unnamed_1
Caption: be differentially expressed in MLL-KD and SETD1A-KD (S5E and S5F Fig and S2 and **S3**)  Gene ontology enrichment analysis.List of differentially expressed genes upon MLL and SETD1A knockdown for GO term—transcription by RNA Pol II.(XLS)  Click here for additional data file
Genes (16): ADRB2, BMP4, CEBPB, CEBPD, EDN1, ELOA2, HSF2BP, MAF, MSX1, MYOCD, NFKBIZ, PLAC8, TAF11L12, TAF13, TAF4B, WNT10B

Column: pbio.3002161.s011.xls-SETD1A-KD_DEGs-Transcription_by_RNA_pol_II; pbio.3002161.s011.xls-SETD1A-KD_DEGs-Unnamed_1
Genes (15): ABLIM3, BMP2, ETV7, FOS, GTF2H5, HNF4A, MYOCD, NFATC2, NFE2L3, PAAF1, PAX5, PPARG, TAF4B, TCEA2, THRB

Column: pbio.3002161.s010.xls-MLL_KD-Cell_Cycle; pbio.3002161.s010.xls-MLL_KD-Unnamed_1
Caption: transcription” to be differentially expressed in MLL-KD and SETD1A-KD (S5E and S5F Fig and **S2**)  Gene ontology enrichment analysis.List of differentially expressed genes upon MLL and SETD1A knockdown for GO term—Cell Cycle.(XLS)  Click here for additional data file
Genes (71): ADAMTS1, AFAP1L2, AHR, ANKFN1, BID, BMP4, BRINP1, BRINP2, CAMK2A, CD180, CDK15, CDKN2B, CYP1A1, DACT1, DDIT3, DEUP1, DMRT1, DPF3, DYNC1I1, EDN1, EDNRA, EREG, FAM9B, FMN2, FOXN3, GADD45A, GADD45GIP1, GATA6, GEM, GPR132, HECW2, HEPACAM, HMGA2, HSF2BP, IFFO1, IL10, IL1A, INSC, KATNBL1, KLHL21, LLGL2, MAPK4, MISP, MYC, NEDD9, NPM2, PDGFB, PDXP, PIM3, PKHD1, PRICKLE1, PRKCB, PRKCE, RAD21L1, RASSF4, RGCC, RGS14, RNF103-CHMP3, RPA4, RRS1, SHOC1, SLC26A8, SPHK1, STOX1, TFRC, TLE6, TUBA1A, TXNIP, USH1C, WNT10B, ZSCAN4

Column: pbio.3002161.s010.xls-SETD1A_KD-Cell_Cycle
Genes (73): ABCB1, ANK3, BANF1, BCL7A, BRINP2, BTG4, CD180, CDK5RAP3, CDKN2C, CDKN2D, CENPH, CETN3, CPSF3, CYP1A1, DPF3, DSN1, DYNC1I1, E2F1, EGFR, EME1, EREG, FAM9B, FBXL8, FMN2, FOXG1, GEM, GJC2, GPNMB, HAUS4, HECW2, HES1, HYAL1, IGF2, IL1A, ING4, INSC, ITGB3, KAT14, KIFC2, KLHL21, LRRCC1, MBLAC1, MYC, NABP1, NACC2, NEK9, NPM2, NUCKS1, OBSL1, PDGFB, PIM1, PIMREG, PIWIL2, PPP1R1C, PRDM5, PRKCE, RAD50, RECQL5, RGCC, RGS2, RNF103-CHMP3, RPA3, SAPCD2, SEPTIN1, SYCE1, SYCE1L, TADA3, TESMIN, TLE6, TTN, WBP2NL, XPC, ZNF503

Column: pbio.3002161.s010.xls-SETD1A_KD-Unnamed_1
Genes (74): ABCB1, ANK3, BANF1, BCL7A, BRINP2, BTG4, CD180, CDK5RAP3, CDKN2C, CDKN2D, CENPH, CETN3, CPSF3, CYP1A1, DPF3, DSN1, DYNC1I1, E2F1, EGFR, EME1, EREG, FAM9B, FBXL8, FMN2, FOXG1, GEM, GJC2, GPNMB, HAUS4, HECW2, HES1, HYAL1, IGF2, IL1A, ING4, INSC, ITGB3, KAT14, KIFC2, KLHL21, LRRCC1, MBLAC1, MYC, NABP1, NACC2, NEK9, NOX5, NPM2, NUCKS1, OBSL1, PDGFB, PIM1, PIMREG, PIWIL2, PPP1R1C, PRDM5, PRKCE, RAD50, RECQL5, RGCC, RGS2, RNF103-CHMP3, RPA3, SAPCD2, SEPTIN1, SYCE1, SYCE1L, TADA3, TESMIN, TLE6, TTN, WBP2NL, XPC, ZNF503

Column: pbio.3002161.s009.xls-MLL_siRNA_DEGs-Ensembl_ID
Caption: genes while in samples depleted of SETD1A, approximately 2,400 genes exhibited change in expression (**S1 Table**)  Differentially expressed genes upon MLL and SETD1A knockdown.(XLS)  Click here for additional data file
Genes (1163): AADAC, ABCA1, ABCA4, ABCB5, ABCC2, ABCC9, ABCD2, ABCG1, ABCG2, ABLIM1, ABLIM2, ACADL, ACKR2, ACKR3, ACOX2, ACOXL, ACSL5, ACSM1, ACSM3, ACTBL2, ACTC1, ACTL8, ADAMTS1, ADAMTS2, ADAMTS20, ADAMTS5, ADAMTS9, ADAMTSL1, ADCY2, ADGRF5, ADGRG4, ADGRL4, ADISSP, ADK, ADM5, ADPRHL1, ADRA1A, ADRB2, AFAP1L2, AFF3, AGBL1, AGT, AGXT, AHR, AIF1L, AKIP1, AKNAD1, AKR1B10, AKR1C4, AKR1C8, ALKBH8, ALOX5, ALOX5AP, ALOXE3, ALPK2, ALPP, AMH, AMOT, AMPD3, ANGPT1, ANGPT4, ANK1, ANKFN1, ANKK1, ANKRD24, ANKRD30B, ANKRD34B, ANKRD62, ANO2, ANOS1, ANTXR2, ANXA8, ANXA8L1, AOAH, AOX1, APOD, APOL4, AQP1, AREG, ARHGAP18, ARHGAP22, ARHGAP28, ARHGAP9, ARHGDIB, ARHGEF19, ARID5B, ARL14, ARMH1, ARMH4, ARPP21, ARRDC4, ASCL3, ASS1, ASXL3, ATAD3A, ATAD3C, ATP10A, ATP13A4, ATP1A2, ATP1B2, ATP2A3, ATP6V0D2, ATRNL1, B3GALT5, B4GALNT3, B4GALT6, BANK1, BATF2, BCAM, BCL2A1, BCR, BDKRB1, BEST3, BHLHA15, BICDL1, BID, BIRC3, BLID, BMF, BMP4, BMP6, BRINP1, BRINP2, BTBD16, BTNL3, C16orf96, C1QTNF2, C1S, C1orf116, C1orf198, C3, C4orf54, C5orf46, C6orf58, CA11, CACNA1B, CACNA1C, CACNA1E, CACNA2D4, CACNG6, CADM3, CALCRL, CALY, CAMK2A, CAMSAP3, CAPN15, CAPN6, CAPZA3, CARNS1, CAVIN2, CCDC177, CCDC85B, CCDC86, CCDC92, CCIN, CCKBR, CCL20, CCL21, CCL26, CCM2L, CCN3, CCR3, CCRL2, CD163, CD163L1, CD180, CD207, CD22, CD274, CD300LB, CD34, CD3D, CD44, CD53, CD82, CDH20, CDH4, CDH6, CDK15, CDKN2B, CEACAM20, CEBPB, CEBPD, CELF5, CELSR1, CERS3, CFAP58, CFAP95, CFI, CGNL1, CHAT, CHD5, CHI3L1, CHRNA9, CHST15, CHST2, CHST4, CHST9, CLCNKA, CLEC19A, CLEC4F, CLEC7A, CLIC3, CLIC5, CLSTN2, CLUH, CNFN, CNN1, CNRIP1, CNTN6, COBL, COL11A1, COL13A1, COL15A1, COL19A1, COL26A1, COL27A1, COL28A1, COL3A1, COL4A4, COL4A6, COL6A5, COLEC10, COLGALT2, COTL1, CPA5, CPE, CPLX1, CPM, CPXM2, CRACDL, CREG2, CRISPLD2, CRLF1, CRYAB, CRYBA4, CRYBB1, CRYL1, CSF2, CSGALNACT1, CSRNP3, CST5, CTF1, CTLA4, CTNNA3, CTSE, CTSS, CUX2, CXCL14, CXCL3, CXCL5, CXCL8, CYP1A1, CYP24A1, CYP2U1, CYP4F11, CYP4F2, DAAM2, DAB1, DACT1, DAPK1, DAW1, DCC, DCDC2C, DCHS2, DCLK1, DCX, DDIT3, DDIT4, DENND2A, DES, DEUP1, DGKB, DGKG, DGKI, DHRS9, DIRAS2, DMBT1, DMRT1, DNAJC15, DNER, DOCK10, DOCK4, DOK5, DPF3, DPH2, DPYSL5, DRD2, DUOX2, DVL1, DYNC1I1, DYSF, EBF4, EBNA1BP2, EDIL3, EDN1, EDN2, EDNRA, EFCAB3, EFHD1, EFHD2, EFNA2, EFR3B, EGR1, EGR2, ELAPOR1, ELF3, ELOA2, EMC6, EML5, EN1, ENAM, ENDOG, ENPP2, ENPP5, EPHA10, EPHA4, EPHB1, EPPK1, EREG, ERRFI1, ERVV-2, ESM1, ESRRA, F13A1, F2R, F5, FA2H, FAAH2, FABP4, FAM131B, FAM167B, FAM178B, FAM9B, FBN3, FBXL13, FBXO2, FCER2, FCRLA, FCRLB, FER1L6, FGD3, FGF17, FGF21, FGF5, FGF9, FGFR2, FIGNL2, FJX1, FLNC, FMN2, FOCAD, FOLR1, FOSL1, FOXD1, FOXN3, FOXP2, FOXS1, FREM2, FRG2C, FRMPD1, FRRS1L, FRY, FSTL4, FTL, FUT1, FXYD6, G0S2, GABBR2, GABRA5, GABRG1, GABRR1, GAD1, GADD45A, GADD45B, GADD45GIP1, GAL3ST1, GALNT14, GALNT15, GALNT16, GALNT18, GAS6, GATA6, GBP5, GCNT1, GEM, GFPT2, GFY, GGT5, GGTLC2, GIPC3, GLP2R, GLT1D1, GNG4, GNG7, GOLT1A, GPAT3, GPC3, GPC4, GPC5, GPIHBP1, GPM6A, GPR132, GPR137C, GPR17, GPR65, GREM2, GRID2IP, GRM1, GRM5, GRPEL1, GSN, GSTO1, GXYLT2, HACD4, HAPLN1, HAS2, HCN1, HECW2, HEG1, HEPACAM, HES6, HEY1, HHAT, HHLA2, HID1, HK2, HKDC1, HLA-DQB1, HMCN2, HMGA1, HMGA2, HMGCLL1, HMOX1, HMSD, HR, HRG, HRK, HS3ST4, HS3ST5, HS6ST3, HSD17B2, HSF2BP, HSPA5, HSPA6, HTR1D, HTR2A, HTR3A, HTRA1, IFFO1, IFRD2, IGDCC3, IGF2BP3, IGFBP5, IGFL2, IGFL3, IGFL4, IGFN1, IGSF10, IKBKE, IKZF3, IL10, IL11, IL12A, IL13RA2, IL15, IL15RA, IL16, IL17D, IL18R1, IL19, IL1A, IL1RAPL1, IL24, IL33R, IL36B, IL36RN, IL4I1, IL6, IL6R, IL7R, ILDR2, IMPDH1, INHBE, INPP4B, INSC, INSIG1, INSYN2B, INTU, IP6K3, IQCF1, IQCJ, IQCN, IRAK2, ISM2, ITGA11, ITGA2, ITGA6, ITGB4, ITGB8, ITIH3, ITIH5, ITPRID1, ITPRIP, IZUMO1, JAKMIP2, JPH2, JUP, KATNBL1, KBTBD8, KCNA1, KCNB2, KCNG1, KCNH7, KCNIP1, KCNJ10, KCNJ14, KCNJ16, KCNJ3, KCNJ5, KCNK2, KCNMB1, KCNMB4, KCNQ3, KCNQ5, KCNU1, KHDRBS2, KIAA1210, KIAA1549L, KIF19, KISS1, KLF17, KLF2, KLF8, KLHDC7A, KLHDC7B, KLHL21, KLK1, KLK13, KLK15, KLK3, KLK5, KLRC2, KLRC3, KLRC4, KRT14, KRT15, KRT17, KRT222, KRT34, KRT5, KRT75, KRT79, KRTAP20-4, KSR2, KYNU, LAD1, LAMA4, LAMA5, LAPTM5, LAT, LBH, LCK, LCN2, LCP1, LDLRAD4, LEMD1, LETM2, LGI3, LGR4, LGR5, LGR6, LHB, LIMS2, LIMS3, LIN28B, LIN7A, LLGL2, LMCD1, LOC124900467, LOXL1, LOXL4, LPAR4, LPAR5, LPXN, LRFN4, LRIG3, LRRC32, LRRN1, LRRTM3, LRRTM4, LSP1, LTF, LUZP2, LY6K, LYAR, LYPD5, LYRM9, MAF, MAL2, MAOB, MAP1LC3C, MAP2, MAP2K3, MAP2K6, MAP6D1, MAP7, MAPK4, MARCHF4, MARCO, MARS2, MATN2, MB, MEFV, MEIS1, MEOX1, MET, MFAP5, MGAT2, MILR1, MISP, MLKL, MLXIPL, MMP1, MMP24, MMP3, MMP7, MMP9, MN1, MOB3B, MON1A, MOXD1, MPP4, MPZ, MRGPRX4, MRM1, MROH6, MRPL12, MRTO4, MS4A15, MSLN, MSR1, MSX1, MT1G, MT2A, MTLN, MTUS1, MTUS2, MUC19, MUC3A, MXD1, MYBBP1A, MYBPC2, MYBPHL, MYC, MYCL, MYCN, MYCT1, MYH15, MYL1, MYL4, MYL9, MYO3B, MYO7B, MYOCD, MYORG, MYPN, NAA11, NAALAD2, NALF2, NAMPT, NAPRT, NCAM1, NCEH1, NCLN, NDUFAF8, NEBL, NEDD4L, NEDD9, NELL1, NEURL3, NFKBIA, NFKBIZ, NIPAL2, NIPAL4, NLRP2B, NLRP3, NOC2L, NOL6, NOS1, NOS3, NPAS2, NPFFR1, NPM2, NPM3, NPTX1, NPTXR, NPY4R, NQO1, NR0B1, NRIP3, NRN1, NRP1, NRXN1, NT5C1A, NTF3, NTM, NTN4, NTRK3, NUAK1, NXN, NXPH2, NYAP2, OAF, OAS2, ODC1, OIT3, OLAH, OLFML1, OLFML2A, OLFML3, OLIG2, ONECUT3, OR10J1, OR10J4, OR2AT4, OR2B11, OR4F15, OR51E2, OR52A5, OR5B21, OR7A5, OR7C1, OSCAR, OSGIN1, OTOGL, P2RX5, P3H2, PACSIN1, PALLD, PALM, PAMR1, PANX2, PAPPA2, PCDH1, PCDH18, PCDHB10, PCDHB11, PCDHB14, PCDHB7, PCDHB8, PCDHGA1, PCSK2, PCYT1B, PDCD1LG2, PDE5A, PDE6A, PDE7B, PDGFB, PDGFRL, PDLIM1, PDPN, PDXP, PDZK1IP1, PEAR1, PEG10, PFDN2, PI3, PIANP, PIEZO2, PIGZ, PIK3C2G, PIK3CG, PIM3, PIP5KL1, PITPNC1, PKHD1, PKIB, PKP2, PLA2G7, PLA2R1, PLAC1, PLAC8, PLAU, PLAUR, PLCZ1, PLD5, PLEKHA7, PLEKHB1, PLEKHB2, PLEKHF1, PLEKHG4B, PLIN2, PLOD3, PLP1, PLPPR4, PLSCR4, PLXDC1, PLXDC2, PNLIPRP3, PNO1, PNP, POLR3G, POLRMT, POU2F2, POU6F2, PPIF, PPM1H, PPP1R15A, PPP1R1A, PPP1R36, PPP2R2B, PRAG1, PRAMEF12, PRELID1, PRICKLE1, PRKCB, PRKCE, PRND, PRR16, PRR36, PRR5-ARHGAP8, PRR9, PRSS16, PRSS2, PRSS23, PRUNE2, PSG3, PSMD2, PSORS1C1, PTGIS, PTP4A3, PTPN22, PTPRN, PTX3, QTRT1, RAB11FIP4, RAB17, RAB7B, RAC2, RAD21L1, RAI2, RAPGEF5, RARRES2, RASGRP4, RASL11A, RASSF4, RASSF6, RBMS3, RBP1, RCAN2, RCVRN, RDH8, REEP1, RELB, RELN, RERGL, RFPL4AL1, RFX8, RGCC, RGS14, RGS4, RGS7BP, RHOBTB1, RIMS3, RIN1, RIPOR2, RLN2, RNF103-CHMP3, RNF150, RNF175, RNF225, RNF43, ROBO2, ROBO4, ROR1, RP1, RPA4, RPH3A, RRP12, RRP9, RRS1, RSPO3, RUBCNL, RUNX1T1, RXFP4, SAA2, SACK1B, SATL1, SAXO1, SBK1, SBK2, SBSN, SCEL, SCG5, SCIN, SCN2B, SCN3A, SCN4A, SCN5A, SCN7A, SCNN1A, SCTR, SCUBE1, SDC2, SDC4, SDF2L1, SEC14L5, SECTM1, SELL, SEMA3D, SEMA3E, SEMA3G, SEMA7A, SERPINA1, SERPINB2, SERPINB7, SERPINB8, SERTAD4, SESN2, SESN3, SETBP1, SEZ6L, SFXN4, SGCA, SGIP1, SGSM1, SH2D2A, SH2D3C, SH3BP5, SHC2, SHE, SHISA2, SHISA9, SHOC1, SHROOM3, SIGLEC1, SIGLEC15, SKAP1, SLAIN1, SLAMF9, SLC12A7, SLC16A6, SLC16A9, SLC18A2, SLC18A3, SLC1A1, SLC22A17, SLC25A19, SLC25A22, SLC25A35, SLC25A48, SLC26A8, SLC27A2, SLC28A3, SLC2A12, SLC2A14, SLC34A2, SLC43A3, SLC4A9, SLC52A3, SLC5A6, SLC7A10, SLC7A8, SLC8A2, SLC9A4, SLC9B2, SLCO2A1, SLCO2B1, SLCO4A1, SLCO4C1, SLITRK3, SLITRK6, SMAGP, SMIM10L2A, SMOC1, SMPDL3B, SNCB, SNTG2, SORBS2, SOSTDC1, SOX8, SP140, SPACA4, SPANXN1, SPHK1, SPINK1, SPN, SPNS2, SPOCD1, SPOCK3, SPP1, SPRR2D, SPTB, SRGN, SRM, SRXN1, SSC4D, ST6GAL2, ST6GALNAC4, STAC2, STARD5, STMN2, STOX1, STRA6, STX1A, STYXL2, SULT1A1, SULT1B1, SYK, SYNC, SYNDIG1, SYNE3, SYNPO, SYNPO2, SYNPO2L, SYP, SYT12, SYT5, TAF11L12, TAF13, TAF4B, TAGLN3, TBC1D10C, TCEAL2, TCEAL7, TCF21, TCF4, TCIM, TCN1, TCP11, TDRD6, TENM1, TENM2, TES, TET1, TFRC, TGFB2, TGM2, TIE1, TIMP3, TJP3, TLCD4, TLE6, TM4SF19, TMC3, TMEM130, TMEM132C, TMEM139, TMEM151A, TMEM154, TMEM158, TMEM170B, TMEM176A, TMEM176B, TMEM178B, TMEM212, TMEM233, TMEM244, TMEM255A, TMEM37, TMEM38A, TMEM45A, TMEM45B, TMEM59L, TMEM63C, TMEM86A, TMOD2, TMPRSS2, TMPRSS3, TMSB4X, TMT1A, TMT1B, TNC, TNFAIP3, TNFRSF8, TNFSF14, TNFSF8, TNIP1, TNNC1, TNNT2, TNS4, TOMM40, TOR4A, TOX3, TPM1, TPO, TPTE2, TRABD2B, TREM1, TREML4, TRIB3, TRIM29, TRIM43B, TRMT1, TRMT61A, TRPV2, TRPV3, TSPAN2, TSPAN7, TSPAN8, TSPO, TTC24, TTC9, TTLL1, TTLL6, TUBA1A, TULP2, TXN, TXNIP, TXNRD1, TYR, UAP1, UBE2QL1, UFSP1, UNC5A, UPB1, UPP1, UQCRHL, USH1C, VAMP8, VEGFC, VEPH1, VGF, VHLL, VNN1, VWA5B2, VWF, VXN, WDFY4, WDR4, WDR90, WFDC2, WNK4, WNT10A, WNT10B, WNT11, WNT5B, WNT6, WSCD2, WT1, XIRP1, YPEL1, YRDC, ZBTB8B, ZC3H12A, ZDHHC15, ZMAT4, ZNF157, ZNF296, ZNF385B, ZNF396, ZNF454, ZNF469, ZNF540, ZNF608, ZNF610, ZNF648, ZNF730, ZNF804A, ZPLD1, ZSCAN4, ZXDA

Column: pbio.3002161.s009.xls-MLL_siRNA_DEGs-Ensembl_Symbol
Genes (1166): AADAC, ABCA1, ABCA4, ABCB5, ABCC2, ABCC9, ABCD2, ABCG1, ABCG2, ABLIM1, ABLIM2, ACADL, ACKR2, ACKR3, ACOX2, ACOXL, ACSL5, ACSM1, ACSM3, ACTBL2, ACTC1, ACTL8, ADAMTS1, ADAMTS2, ADAMTS20, ADAMTS5, ADAMTS9, ADAMTSL1, ADCY2, ADGRF5, ADGRG4, ADGRL4, ADISSP, ADK, ADM5, ADPRHL1, ADRA1A, ADRB2, AFAP1L2, AFF3, AGBL1, AGT, AGXT, AHR, AIF1L, AKIP1, AKNAD1, AKR1B10, AKR1C4, AKR1C8, ALKBH8, ALOX5, ALOX5AP, ALOXE3, ALPK2, ALPP, AMH, AMOT, AMPD3, ANGPT1, ANGPT4, ANK1, ANKFN1, ANKK1, ANKRD24, ANKRD30B, ANKRD34B, ANKRD62, ANO2, ANOS1, ANTXR2, ANXA8, ANXA8L1, AOAH, AOX1, APOD, APOL4, AQP1, AREG, ARHGAP18, ARHGAP22, ARHGAP28, ARHGAP9, ARHGDIB, ARHGEF19, ARID5B, ARL14, ARMH1, ARMH4, ARPP21, ARRDC4, ASCL3, ASS1, ASXL3, ATAD3A, ATAD3C, ATP10A, ATP13A4, ATP1A2, ATP1B2, ATP2A3, ATP6V0D2, ATRNL1, B3GALT5, B4GALNT3, B4GALT6, BANK1, BATF2, BCAM, BCL2A1, BCR, BDKRB1, BEST3, BHLHA15, BICDL1, BID, BIRC3, BLID, BMF, BMP4, BMP6, BRINP1, BRINP2, BTBD16, BTNL3, C16orf96, C1QTNF2, C1S, C1orf116, C1orf198, C3, C4orf54, C5orf46, C6orf58, CA11, CACNA1B, CACNA1C, CACNA1E, CACNA2D4, CACNG6, CADM3, CALCRL, CALY, CAMK2A, CAMSAP3, CAPN15, CAPN6, CAPZA3, CARNS1, CAVIN2, CCDC177, CCDC85B, CCDC86, CCDC92, CCIN, CCKBR, CCL20, CCL21, CCL26, CCM2L, CCN3, CCR3, CCRL2, CD163, CD163L1, CD180, CD207, CD22, CD274, CD300LB, CD34, CD3D, CD44, CD53, CD82, CDH20, CDH4, CDH6, CDK15, CDKN2B, CEACAM20, CEBPB, CEBPD, CELF5, CELSR1, CERS3, CFAP58, CFAP95, CFI, CGNL1, CHAT, CHD5, CHI3L1, CHRNA9, CHST15, CHST2, CHST4, CHST9, CLCNKA, CLEC19A, CLEC4F, CLEC7A, CLIC3, CLIC5, CLSTN2, CLUH, CNFN, CNN1, CNRIP1, CNTN6, COBL, COL11A1, COL13A1, COL15A1, COL19A1, COL26A1, COL27A1, COL28A1, COL3A1, COL4A4, COL4A6, COL6A5, COLEC10, COLGALT2, COTL1, CPA5, CPE, CPLX1, CPM, CPXM2, CRACDL, CREG2, CRISPLD2, CRLF1, CRYAB, CRYBA4, CRYBB1, CRYL1, CSF2, CSGALNACT1, CSRNP3, CST5, CTF1, CTLA4, CTNNA3, CTSE, CTSS, CUX2, CXCL14, CXCL3, CXCL5, CXCL8, CYP1A1, CYP24A1, CYP2U1, CYP4F11, CYP4F2, DAAM2, DAB1, DACT1, DAPK1, DAW1, DCC, DCDC2C, DCHS2, DCLK1, DCX, DDIT3, DDIT4, DENND2A, DES, DEUP1, DGKB, DGKG, DGKI, DHRS9, DIRAS2, DMBT1, DMRT1, DNAJC15, DNER, DOCK10, DOCK4, DOK5, DPF3, DPH2, DPYSL5, DRD2, DUOX2, DVL1, DYNC1I1, DYSF, EBF4, EBNA1BP2, EDIL3, EDN1, EDN2, EDNRA, EFCAB3, EFHD1, EFHD2, EFNA2, EFR3B, EGR1, EGR2, ELAPOR1, ELF3, ELFN2, ELOA2, EMC6, EML5, EN1, ENAM, ENDOG, ENPP2, ENPP5, EPHA10, EPHA4, EPHB1, EPPK1, EREG, ERRFI1, ERVV-2, ESM1, ESRRA, F13A1, F2R, F5, FA2H, FAAH2, FABP4, FAM131B, FAM167B, FAM178B, FAM9B, FBN3, FBXL13, FBXO2, FCER2, FCRLA, FCRLB, FER1L6, FGD3, FGF17, FGF21, FGF5, FGF9, FGFR2, FIGNL2, FJX1, FLNC, FMN2, FOCAD, FOLR1, FOSL1, FOXD1, FOXN3, FOXP2, FOXS1, FREM2, FRG2C, FRMPD1, FRRS1L, FRY, FSTL4, FTL, FUT1, FXYD6, G0S2, GABBR2, GABRA5, GABRG1, GABRR1, GAD1, GADD45A, GADD45B, GADD45GIP1, GAL3ST1, GALNT14, GALNT15, GALNT16, GALNT18, GAS6, GATA6, GBP5, GCNT1, GEM, GFPT2, GFY, GGT5, GGTLC2, GIPC3, GLP2R, GLT1D1, GNG4, GNG7, GOLT1A, GPAT3, GPC3, GPC4, GPC5, GPIHBP1, GPM6A, GPR132, GPR137C, GPR17, GPR65, GREM2, GRID2IP, GRM1, GRM5, GRPEL1, GSN, GSTO1, GXYLT2, HACD4, HAPLN1, HAS2, HCN1, HECW2, HEG1, HEPACAM, HES6, HEY1, HHAT, HHLA2, HID1, HK2, HKDC1, HLA-DQB1, HMCN2, HMGA1, HMGA2, HMGCLL1, HMOX1, HMSD, HR, HRG, HRK, HS3ST4, HS3ST5, HS6ST3, HSD17B2, HSF2BP, HSPA5, HSPA6, HTR1D, HTR2A, HTR3A, HTRA1, IFFO1, IFRD2, IGDCC3, IGF2BP3, IGFBP5, IGFL2, IGFL3, IGFL4, IGFN1, IGSF10, IKBKE, IKZF3, IL10, IL11, IL12A, IL13RA2, IL15, IL15RA, IL16, IL17D, IL18R1, IL19, IL1A, IL1RAPL1, IL24, IL33R, IL36B, IL36RN, IL4I1, IL6, IL6R, IL7R, ILDR2, IMPDH1, INHBE, INPP4B, INSC, INSIG1, INSYN2B, INTU, IP6K3, IQCF1, IQCJ, IQCN, IRAK2, ISM2, ITGA11, ITGA2, ITGA6, ITGB4, ITGB8, ITIH3, ITIH5, ITPRID1, ITPRIP, IZUMO1, JAKMIP2, JPH2, JUP, KATNBL1, KBTBD8, KCNA1, KCNB2, KCNG1, KCNH7, KCNIP1, KCNJ10, KCNJ14, KCNJ16, KCNJ3, KCNJ5, KCNK2, KCNMB1, KCNMB4, KCNQ3, KCNQ5, KCNU1, KHDRBS2, KIAA1210, KIAA1549L, KIF19, KISS1, KLF17, KLF2, KLF8, KLHDC7A, KLHDC7B, KLHL21, KLK1, KLK13, KLK15, KLK3, KLK5, KLRC2, KLRC3, KLRC4, KRT14, KRT15, KRT17, KRT222, KRT34, KRT5, KRT75, KRT79, KRTAP20-4, KSR2, KYNU, LAD1, LAMA4, LAMA5, LAPTM5, LAT, LBH, LCK, LCN2, LCP1, LDLRAD4, LEMD1, LETM2, LGI3, LGR4, LGR5, LGR6, LHB, LIMS2, LIMS3, LIN28B, LIN7A, LLGL2, LMCD1, LOXL1, LOXL4, LPAR4, LPAR5, LPXN, LRFN4, LRIG3, LRRC32, LRRN1, LRRTM3, LRRTM4, LSP1, LTF, LUZP2, LY6K, LYAR, LYPD5, LYRM9, MAF, MAL2, MAOB, MAP1LC3C, MAP2, MAP2K3, MAP2K6, MAP6D1, MAP7, MAPK4, MARCHF4, MARCO, MARS2, MATN2, MB, MEFV, MEIS1, MEOX1, MET, MFAP5, MGAT2, MILR1, MISP, MLKL, MLXIPL, MMP1, MMP24, MMP3, MMP7, MMP9, MN1, MOB3B, MON1A, MOXD1, MPP4, MPZ, MRGPRX4, MRM1, MROH6, MRPL12, MRTO4, MS4A15, MSLN, MSR1, MSX1, MT1G, MT2A, MTLN, MTUS1, MTUS2, MUC19, MUC3A, MXD1, MYBBP1A, MYBPC2, MYBPHL, MYC, MYCL, MYCN, MYCT1, MYH15, MYL1, MYL4, MYL9, MYO3B, MYO7B, MYOCD, MYORG, MYPN, NAA11, NAALAD2, NALF2, NAMPT, NAPRT, NCAM1, NCEH1, NCLN, NDUFAF8, NEBL, NEDD4L, NEDD9, NELL1, NEURL3, NFKBIA, NFKBIZ, NIPAL2, NIPAL4, NLRP2B, NLRP3, NOC2L, NOL6, NOS1, NOS3, NPAS2, NPFFR1, NPM2, NPM3, NPTX1, NPTXR, NPY4R, NQO1, NR0B1, NRIP3, NRN1, NRP1, NRXN1, NT5C1A, NTF3, NTM, NTN4, NTRK3, NUAK1, NXN, NXPH2, NYAP2, OAF, OAS2, ODC1, OIT3, OLAH, OLFML1, OLFML2A, OLFML3, OLIG2, ONECUT3, OR10J1, OR10J4, OR2AT4, OR2B11, OR4F15, OR51E2, OR52A5, OR5B21, OR7A5, OR7C1, OSCAR, OSGIN1, OTOGL, P2RX5, P3H2, PACSIN1, PALLD, PALM, PAMR1, PANX2, PAPPA2, PCDH1, PCDH18, PCDHB10, PCDHB11, PCDHB14, PCDHB7, PCDHB8, PCDHGA1, PCSK2, PCYT1B, PDCD1LG2, PDE5A, PDE6A, PDE7B, PDGFB, PDGFRL, PDLIM1, PDPN, PDXP, PDZK1IP1, PEAR1, PEG10, PFDN2, PI3, PIANP, PIEZO2, PIGZ, PIK3C2G, PIK3CG, PIM3, PIP5KL1, PITPNC1, PKHD1, PKIB, PKP2, PLA2G7, PLA2R1, PLAC1, PLAC8, PLAU, PLAUR, PLCZ1, PLD5, PLEKHA7, PLEKHB1, PLEKHB2, PLEKHF1, PLEKHG4B, PLIN2, PLOD3, PLP1, PLPPR4, PLSCR4, PLXDC1, PLXDC2, PNLIPRP3, PNO1, PNP, POLR3G, POLRMT, POU2F2, POU6F2, PPIF, PPM1H, PPP1R15A, PPP1R1A, PPP1R36, PPP2R2B, PRAG1, PRAMEF12, PRELID1, PRICKLE1, PRKCB, PRKCE, PRND, PRR16, PRR36, PRR5-ARHGAP8, PRR9, PRSS16, PRSS2, PRSS23, PRUNE2, PSG3, PSMD2, PSORS1C1, PTGIS, PTP4A3, PTPN22, PTPRN, PTX3, QTRT1, RAB11FIP4, RAB17, RAB7B, RAC2, RAD21L1, RAI2, RAPGEF5, RARRES2, RASGRP4, RASL11A, RASSF4, RASSF6, RBMS3, RBP1, RCAN1, RCAN2, RCVRN, RDH8, REEP1, RELB, RELN, RERGL, RFPL4AL1, RFX8, RGCC, RGS14, RGS4, RGS7BP, RHOBTB1, RIMS3, RIN1, RIPOR2, RLN2, RNF103-CHMP3, RNF150, RNF175, RNF225, RNF43, ROBO2, ROBO4, ROR1, RP1, RPA4, RPH3A, RRP12, RRP9, RRS1, RSPO3, RUBCNL, RUNX1T1, RXFP4, SAA2, SACK1B, SATL1, SAXO1, SBK1, SBK2, SBSN, SCEL, SCG5, SCIN, SCN2B, SCN3A, SCN4A, SCN5A, SCN7A, SCNN1A, SCTR, SCUBE1, SDC2, SDC4, SDF2L1, SEC14L5, SECTM1, SELL, SEMA3D, SEMA3E, SEMA3G, SEMA7A, SERPINA1, SERPINB2, SERPINB7, SERPINB8, SERTAD4, SESN2, SESN3, SETBP1, SEZ6L, SFXN4, SGCA, SGIP1, SGSM1, SH2D2A, SH2D3C, SH3BP5, SHC2, SHE, SHISA2, SHISA9, SHOC1, SHROOM3, SIGLEC1, SIGLEC15, SKAP1, SLAIN1, SLAMF9, SLC12A7, SLC16A6, SLC16A9, SLC18A2, SLC18A3, SLC1A1, SLC22A17, SLC25A19, SLC25A22, SLC25A35, SLC25A48, SLC26A8, SLC27A2, SLC28A3, SLC2A12, SLC2A14, SLC34A2, SLC43A3, SLC4A9, SLC52A3, SLC5A6, SLC7A10, SLC7A8, SLC8A2, SLC9A4, SLC9B2, SLCO2A1, SLCO2B1, SLCO4A1, SLCO4C1, SLITRK3, SLITRK6, SMAGP, SMIM10L2A, SMOC1, SMPDL3B, SNCB, SNTG2, SOD2, SORBS2, SOSTDC1, SOX8, SP140, SPACA4, SPANXN1, SPHK1, SPINK1, SPN, SPNS2, SPOCD1, SPOCK3, SPP1, SPRR2D, SPTB, SRGN, SRM, SRXN1, SSC4D, ST6GAL2, ST6GALNAC4, STAC2, STARD5, STMN2, STOX1, STRA6, STX1A, STYXL2, SULT1A1, SULT1B1, SYK, SYNC, SYNDIG1, SYNE3, SYNPO, SYNPO2, SYNPO2L, SYP, SYT12, SYT5, TAF11L12, TAF13, TAF4B, TAGLN3, TBC1D10C, TCEAL2, TCEAL7, TCF21, TCF4, TCIM, TCN1, TCP11, TDRD6, TENM1, TENM2, TES, TET1, TFRC, TGFB2, TGM2, TIE1, TIMP3, TJP3, TLCD4, TLE6, TM4SF19, TMC3, TMEM130, TMEM132C, TMEM139, TMEM151A, TMEM154, TMEM158, TMEM170B, TMEM176A, TMEM176B, TMEM178B, TMEM212, TMEM233, TMEM244, TMEM255A, TMEM37, TMEM38A, TMEM45A, TMEM45B, TMEM59L, TMEM63C, TMEM86A, TMOD2, TMPRSS2, TMPRSS3, TMSB4X, TMT1A, TMT1B, TNC, TNFAIP3, TNFRSF8, TNFSF14, TNFSF8, TNIP1, TNNC1, TNNT2, TNS4, TOMM40, TOR4A, TOX3, TPM1, TPO, TPTE2, TRABD2B, TREM1, TREML4, TRIB3, TRIM29, TRIM43B, TRMT1, TRMT61A, TRPV2, TRPV3, TSPAN2, TSPAN7, TSPAN8, TSPO, TTC24, TTC9, TTLL1, TTLL6, TUBA1A, TULP2, TXN, TXNIP, TXNRD1, TYR, UAP1, UBE2QL1, UFSP1, UNC5A, UPB1, UPP1, UQCRHL, USH1C, VAMP8, VEGFC, VEPH1, VGF, VHLL, VNN1, VWA5B2, VWF, VXN, WDFY4, WDR4, WDR90, WFDC2, WNK4, WNT10A, WNT10B, WNT11, WNT5B, WNT6, WSCD2, WT1, XIRP1, YPEL1, YRDC, ZBTB8B, ZC3H12A, ZDHHC15, ZMAT4, ZNF117, ZNF157, ZNF296, ZNF385B, ZNF396, ZNF454, ZNF469, ZNF540, ZNF608, ZNF610, ZNF648, ZNF730, ZNF804A, ZPLD1, ZSCAN4, ZXDA
